Paper: PMC7864629
Source: Rummagene, which extracts columns of genes from supplementary tables. Genes are given as human symbols even where the study used another organism, and not in the table's order.

Column: elife-64434-supp3.xlsx-DP20_Q204par3_IsQ204_AllDiffere-Unnamed_6
Caption: protocol. Middle: Average XE-991-sensitive whole-cell currents normalized by membrane capacitance recorded using automated patch-clamp. KCNQ**3**  Whole genome sequencing comparison of Q2-04R581Q/+ and isoQ2-04+/+ variants
Genes (185): ACIN1, ACTG2, ADCY4, AHNAK, AHSA1, AKR1A1, ALAS2, ALDH3B1, ANAPC5, ANP32B, ANXA1, APOA1, APOE, ARHGEF1, ARPC1B, ASPRV1, ATP1A1, ATP2A2, ATP5F1A, ATP5F1B, ATP5MC3, ATP6V1F, BAG1, BCL2L1, BLNK, BLVRB, BNIP3L, BPGM, CA2, CALML3, CALR, CANX, CKB, CLDN7, CNN1, COA8, COL1A1, COL1A2, CPE, CSDE1, CSNK1G2, CSRP1, CTNNA1, CTSS, DDX39A, DDX5, DES, DGAT2, DIS3L, DLD, DMBT1, DNASE1L2, DSP, DSTN, EEF2, EIF4G2, EIF6, ENO1, ESD, FAM162A, FAU, FCGBP, FILIP1L, FLNA, FTH1, FTL, GCLM, GLUL, GNAI2, GNAS, GNB2, GRIN1, HBB, HEBP1, HINT1, HMBS, HMGB2, HNRNPA2B1, HNRNPAB, HNRNPF, HNRNPU, HSPA5, HSPB1, HUWE1, ID3, ILK, IPO5, IVNS1ABP, JADE3, KCNQ2, KRT1, KRT10, KRT13, KRT4, KRT79, LAMTOR2, LMO2, LONP2, LSM4, LTF, LYZ, MAD1L1, MAGED1, MANF, MAP1LC3A, MAPRE1, MBD2, METTL9, MINDY3, MKRN1, MPO, MPP1, MRPL51, MYL6, MYLK, NCAPH2, NDUFS2, NFKBIA, NUCB1, OCIAD1, ODC1, OGDH, OLFML1, OTOF, PCMT1, PCNA, PDIA4, PFN1, PIGR, PKM, PLIN2, POLR1D, PPP2CA, PPP2R5A, PRDX1, PRDX2, PRDX5, PSAP, PSMA7, PSMC5, PTGR1, RAB44, RACK1, RALY, RARS1, REEP5, RHOA, RNF10, RPL36, RPL8, RPS6KA1, S100A10, S100A6, SERF2, SERPINB12, SFN, SH3BGRL3, SLC25A3, SLC71A2, SMTN, SNX2, SPARCL1, SPINT2, SPRR3, SQSTM1, SRSF5, ST6GALNAC6, STOM, SUV39H2, TAGLN, TFRC, TKT, TMEM59, TNFAIP2, TPM1, TPM2, TPT1, TUBB4B, UBR3, UCP2, UQCRC1, UROD, VIM, ZG16, ZNF880
